Paper: PMC3394952
Gene lists read by software from the paper's tables and supplementary files (Rummagene). Names were converted to human gene symbols, whatever the organism studied; row order is not kept.

Column: M111.016162.pdf-3-RNF2
Genes (6): BMI1, PCGF1, PCGF2, PCGF3, PCGF5, PCGF6
